Source: Rummagene, which extracts columns of genes from supplementary tables. Genes are given as human symbols even where the study used another organism, and not in the table's order.

Genes (13): ANXA1 ARRDC3 C3AR1 CD83 ETNK1 FCAR FOSB LIMA1 NAB2 RGCC SESN3 TREM1 TSC22D3
Column: sciadv.ado7024_sm.pdf-33-Gene

Paper: PMC11482326
